Source: Rummagene, which extracts columns of genes from supplementary tables. Genes are given as human symbols even where the study used another organism, and not in the table's order.

Genes (6): ABCA1, ABCG1, CD68, LDLR, MRC1, TNFSF10
Column: JDR2021-6668506.nxml--Primer_name
Caption: β-actin, and changes were compared with Apoe−/− mice. Primer details can be found in **Table 1**  Primer sequencesABCA1ABCG1SR-B1LDLRTRAILSREBP-1β-ActinCD68F4/80CD206

Paper: PMC8163542
